Source: Rummagene, which extracts columns of genes from supplementary tables. Genes are given as human symbols even where the study used another organism, and not in the table's order.

Genes (37): ACTB, ADGRA3, AXIN2, CCND1, CCNG1, CD44, DDX4, GFRA1, HNF1A, HOXC5, HOXC8, LRP4, MAGEA4, MMP9, MYC, PKN2, RBM24, RET, SEPHS1, SH3RF2, SLC12A8, THY1, UCHL1, USP11, WNT1, WNT10A, WNT11, WNT2, WNT2B, WNT3, WNT3A, WNT4, WNT6, WNT7A, WNT8A, WNT8B, ZBTB16
Column: 18_2024_5248_MOESM1_ESM.docx-1-Genes

Genes (9): ADGRA3, DDX4, GFRA1, HOXC5, PCNA, THY1, UCHL1, USP11, ZBTB16
Column: 18_2024_5248_MOESM1_ESM.docx-3-Antibodies

Genes (8): HOXC4, HOXC5, HOXC8, HOXC9, HOXD3, HOXD4, HOXD8, HOXD9
Column: 18_2024_5248_MOESM1_ESM.docx-4-Gene_Symbols

Paper: PMC11082041
